Paper: PMC6033903
Gene lists read by software from the paper's tables and supplementary files (Rummagene). Names were converted to human gene symbols, whatever the organism studied; row order is not kept.

Column: 41598_2018_28161_MOESM2_ESM.xlsx-Sheet1-RefSeq_name
Caption: Integration Site Analysis Pipeline (InStAP). All vector integration junctions are listed in Supplementary Table **S4**  Supplementary Table S4
Genes (1021): AASDHPPT AATF ABCA7 ABCC1 ABCC6 ABCF1 ACACA ACADVL ACOT7 ACOX1 ACRBP ACSBG1 ACTR3 ADAM10 ADAMTS19 ADAMTSL3 ADAR ADARB1 ADD3 ADIPOR2 ADK AGO1 AGO3 AGPAT3 AGPS AGTPBP1 AK8 AKAP13 AKAP8 ALG11 ANAPC10 ANK2 ANKFN1 ANKIB1 ANKRD54 ANKS1A ANO6 ANTXR2 AOPEP AP1S2 AP2B1 AP3B1 APBB1IP APP APPL1 APRT AREL1 ARFGAP3 ARID2 ARID3A ARID4B ARIH1 ARIH2 ARRDC5 ARSG ASCC1 ASH1L ASXL1 ATAD5 ATF1 ATF6 ATF7 ATG10 ATG2B ATP6V1A ATP8A2 ATP8B1 ATP9B ATRN ATRNL1 ATXN10 ATXN2 AXIN1 B4GALT5 BAIAP2 BANP BAZ2B BCAS3 BCL9 BCR BDP1 BECN1 BEST3 BICD1 BICDL1 BICRA BIRC3 BLM BLTP3A BPTF BRCA1 BRD1 BRD4 BRME1 BRWD1 BRWD3 BTBD2 BTNL3 C12orf42 C2CD3 C2CD5 C6orf89 CA12 CA5A CABLES2 CACNA1I CAMK2D CAND1 CANX CAPZB CARD14 CARD8 CASC3 CASK CAST CBFA2T2 CBFB CBL CCDC47 CCDC57 CCDC7 CCDC91 CCND3 CCNF CCNL2 CCT3 CD244 CD300A CD4 CD6 CD84 CDC16 CDC42BPA CDC7 CDC73 CDCP1 CDH12 CDIN1 CDK11B CDK12 CDK19 CDK6 CDKAL1 CDT1 CEBPG CELF1 CENPP CENPV CEP104 CEP112 CEP152 CEP170 CEP192 CEP43 CEP72 CFAP299 CHAF1A CHD4 CHD6 CHD7 CHEK2 CHKA CHMP2B CHMP3 CHRM3 CHST11 CHSY3 CHTF18 CHUK CIAO3 CLCN7 CLEC16A CLHC1 CLIC4 CLIP1 CLMP CLPB CLPX CMIP CNKSR1 CNKSR2 CNNM2 CNOT6 CNTRL COG4 COL23A1 COQ5 COX10 COX6B2 COX7A1 CPD CPLANE1 CPPED1 CRAMP1 CRB1 CREB3L3 CREBBP CRY1 CSE1L CSK CSNK1G1 CSNK1G2 CTNNA2 CTNNBL1 CUL1 CUX1 CWC22 CYP3A5 CYTH1 DAP3 DARS1 DBF4B DCAF1 DCAF8 DDI2 DDX10 DDX17 DDX43 DESI1 DGAT1 DGCR8 DGKE DHRSX DHX35 DIAPH2 DICER1 DLG1 DLG2 DMC1 DNAH8 DNAJB14 DNAJC5 DNM2 DNMBP DNMT1 DOCK1 DOK5 DOP1B DOT1L DPF2 DRG1 DTWD1 DYRK1A ECE2 EEF1AKMT1 EEIG1 EFNB3 EHMT1 EHMT2 EIF3B EIF3L EIF3M EIF4G3 ENAH ENOX1 ENTHD1 EP400 EPB41 EPC2 EPS15L1 ERC1 ERMARD ESYT2 EVL EXOC4 EYA3 EYS EZH1 EZH2 F8 FAAP100 FADS2 FAHD1 FAM117A FAM120A FAM120B FAM168A FAM169A FAM174C FAM178B FAM222B FAM3B FAM76A FAM91A1 FANCA FANCC FANCI FARP2 FARS2 FAT3 FBRSL1 FBXO31 FBXO7 FBXW7 FCGRT FCHSD2 FDX2 FERMT2 FETUB FGGY FKBP5 FLI1 FLNB FLYWCH1 FNBP1 FOXK1 FOXN3 FRMD4A FRYL FSIP1 FUT8 FXYD6-FXYD2 GAB3 GALNT10 GATAD2B GBF1 GCK GCN1 GEMIN7 GFPT1 GID8 GIT2 GLB1L3 GLCE GLE1 GMEB1 GMEB2 GNA12 GNA13 GNA15 GNAI2 GNAI3 GNB1 GNB1L GNG7 GOLGA4 GPATCH8 GPCPD1 GRAP2 GRB2 GRIN2D GSK3B H2AZ2 HAUS2 HDAC1 HECTD1 HECTD4 HECW1 HEMGN HENMT1 HGS HMBOX1 HNRNPLL HSD17B14 HSF1 HSPA1L HTT HYDIN IFNGR2 IFT140 IFT81 IFTAP IGF2BP2 IGF2BP3 IHO1 IKZF2 IKZF3 IL2RG ILF3 ILRUN IMMP2L IMPA1 INPP5D INSIG2 INSL5 IP6K1 IP6K2 IQGAP1 ISOC2 ITCH ITGAE ITGB1 ITGB2 ITPKC ITPR2 IWS1 JADE3 JAK2 JHY JOSD1 KANSL1 KATNA1 KATNAL1 KCTD19 KCTD20 KCTD9 KDM1A KDM2A KDM3B KDM4B KDM5A KDM6A KDM7A KERA KHDRBS1 KIDINS220 KIF18B KIF1B KIF20B KIF24 KIF2C KIF3A KIF4A KIF5B KIF6 KIFAP3 KIFC1 KLC1 KLHL18 KMT2C KMT2D KMT2E KNTC1 KPNA4 KRIT1 LAIR1 LARS2 LASP1 LCOR LCORL LDLR LEF1 LGMN LIMA1 LMAN1 LMBR1 LMF1 LPP LRP12 LRPPRC LRRC2 LRRC36 LSM14A LUC7L LUZP1 LY9 LYST MACF1 MACO1 MAD1L1 MAFK MAML1 MAN1A2 MAN1C1 MAP2K2 MAP2K4 MAP2K5 MAP2K7 MAP3K4 MAP4 MAP4K1 MAP4K3 MAP4K4 MAPK14 MAPK8IP3 MAPK9 MAPRE2 MARF1 MARK3 MAST2 MBD4 MBTPS1 MCM3AP ME2 MECOM MECP2 MED13 MED13L MED16 MED26 MEF2A METAP1D METAP2 METTL15 MFSD11 MGAT4A MGAT5B MICB MICOS10 MIER1 MINDY2 MIOS MKLN1 MKNK2 MLLT1 MNAT1 MND1 MORC3 MOSMO MPHOSPH6 MPND MROH1 MRPL14 MRTFB MSH3 MSH5 MSI2 MSL1 MTMR10 MTMR3 MTREX MVB12B MYBL1 MYCBP2 MYH10 MYO19 MYO1D MYO3B MYO7B MYRIP MZF1 NACC1 NARF NBPF1 NCALD NCAPH NCAPH2 NCBP3 NCK1 NCLN NCOA3 NCOR1 NDRG3 NDUFA10 NDUFA11 NDUFS7 NEK7 NEO1 NEU3 NF1 NFAT5 NFATC3 NFIA NFKBIL1 NLGN4X NMT1 NOL11 NPEPPS NPLOC4 NR1H2 NR2C2 NRDC NRF1 NRXN2 NSD1 NSD3 NSMCE1 NT5C3A NUCB1 NUDCD1 NUDT3 NUP153 NUP188 NUP210L NUP214 NUP88 NUS1 NXN OGFOD3 ORC4 OSBPL3 P4HB PACS1 PACSIN2 PAFAH1B1 PAIP2 PALLD PARN PARP11 PBX3 PCDH9 PCM1 PCNT PDE4A PDP1 PELP1 PEX14 PEX19 PEX5 PFAS PFDN1 PGAP6 PGPEP1 PGS1 PHACTR4 PHF14 PHF20L1 PHF21A PHF21B PHIP PHKA1 PHLDB1 PHLPP1 PHLPP2 PIAS1 PIAS2 PIAS4 PIGU PIP4K2A PIP4K2B PIP5K1C PITPNM2 PKD2L2 PKIG PKNOX1 PKP4 PLCB3 PLCXD1 PLEKHA5 PLG PLGRKT PLSCR3 PNPLA1 PNPLA7 POLD1 POLD3 POLG POLK POLR2A POLR3B POU2F1 PPARA PPARG PPM1A PPM1G PPP1CB PPP1R12B PPP1R3F PPP2CA PPP2R1A PPP2R5C PPP3CB PPP6R1 PPP6R2 PPP6R3 PPTC7 PRDM10 PRKCA PRKD2 PRP4K PRPF8 PRPSAP1 PRR7 PRRC2A PSAP PSKH1 PSMD1 PSMD11 PSMD14 PSME2 PSMF1 PTEN PTK7 PTP4A2 PTPN4 PTPRN2 PUM1 PUM2 PWP2 PXT1 QKI QTGAL R3HCC1L R3HDM2 RAB11FIP3 RAB21 RAB40C RAB44 RAB5B RAB6A RABEP1 RABGAP1L RABGEF1 RACGAP1 RAD50 RAD51 RAG1 RAN RANBP10 RANBP3 RANBP9 RASAL1 RASIP1 RASSF8 RBBP6 RBFOX2 RCN3 RCOR1 REL RERE RFX2 RHOA RIC8B RICTOR RNF126 RNF157 RNF167 RNF2 RNF213 RNF24 RNF43 RNPS1 ROCK2 RPA1 RPL19 RPL28 RPTOR RRBP1 RSBN1 RSPRY1 RTEL1 RTN3 RUNX1 RXRB SACM1L SAE1 SAFB SAMD4B SAMTOR SARNP SBF2 SBNO1 SBNO2 SCAF1 SCAF4 SCAP SDHA SDHC SEC14L1 SEC14L2 SEC22A SEL1L2 SELENOI SENP1 SERTAD2 SETD2 SF1 SF3B2 SFI1 SFMBT1 SGPL1 SH3GL1 SIK3 SINHCAF SIPA1L3 SIRT3 SKA2 SKAP1 SKI SLC25A25 SLC25A33 SLC25A46 SLC30A5 SLC35E1 SLC3A2 SLC44A2 SLC4A8 SLC6A16 SLFN11 SLFN12L SLX9 SMARCA4 SMARCC1 SMG1 SMG6 SMG7 SMIM22 SMIM7 SMPD3 SNRPD1 SNX13 SNX27 SNX29 SNX4 SOAT2 SOS1 SP3 SPDL1 SPEF2 SPG7 SPHK2 SPIN1 SPIRE1 SPNS3 SPOP SPPL3 SPTAN1 SRBD1 SREBF2 SRP54 SRPK1 SRRM2 SRSF4 SSBP2 SSH2 SSU72 ST13 ST3GAL2 ST3GAL3 ST7 STAG3 STAM2 STAT5B STIM1 STIP1 STK11 STK17A STK26 STK31 STRBP STX10 STX5 STX8 STXBP4 STXBP5 SUCO SUSD3 SUZ12 SYNE2 TAF15 TAF6L TANC2 TAOK1 TASOR2 TBC1D25 TBC1D5 TBCA TBCD TBL1XR1 TBP TCF12 TCF7L2 TCTN2 TET3 TEX10 TFDP1 TIA1 TIAL1 TIAM1 TIGD7 TIMP2 TMCC1 TMEM116 TMEM120B TMEM131 TMEM132D TMEM232 TMLHE TMPRSS9 TNFRSF14 TNRC6A TNRC6B TNRC6C TOP1 TOP2A TOP2B TOP6BL TOX TP53 TPGS1 TRABD TRAK2 TRAPPC9 TRIM28 TRIM33 TRIP10 TRPC4AP TRRAP TSBP1 TSC1 TSC2 TSGA10 TSPAN3 TTC17 TTC3 TTLL7 TTPAL TUBA1C TUBGCP3 TUBGCP5 TULP4 TXNDC17 TXNRD3 TYK2 UBA2 UBE2D1 UBE2E2 UBE2F UBE2G1 UBE2H UBE2Q2 UBE2V2 UBE3C UBE4A UBE4B UBIAD1 UBR2 UBR4 UBR5 UFD1 UGGT1 UHRF1 ULK1 UNC45B UNK UNKL URB2 URI1 USP10 USP12 USP34 USP36 USP39 USP4 USP49 USP50 USP54 USP6NL UTY UVRAG VAMP7 VMP1 VPS13B VPS13D VPS26B VPS26C VPS28 VPS53 VRK1 VWA8 WDPCP WDR20 WDR27 WDR36 WDR4 WDR47 WDR62 WDR7 WNK1 WNK2 XKR6 XPO1 XPO4 XPO5 XPO6 XRN2 YARS1 YBX1 YWHAE YY1 ZBED4 ZBTB40 ZBTB44 ZBTB46 ZBTB7A ZC3H13 ZC3H18 ZC3H3 ZC3H6 ZC3H8 ZC3HAV1 ZCCHC17 ZCCHC7 ZDHHC17 ZER1 ZFAND3 ZFAND6 ZFP14 ZFP41 ZFTRAF1 ZFYVE21 ZGPAT ZHX1-C8orf76 ZMIZ1 ZMYM4 ZMYND11 ZMYND8 ZNF10 ZNF175 ZNF195 ZNF235 ZNF250 ZNF251 ZNF253 ZNF264 ZNF267 ZNF280B ZNF280D ZNF367 ZNF41 ZNF431 ZNF45 ZNF484 ZNF490 ZNF500 ZNF557 ZNF567 ZNF592 ZNF606 ZNF608 ZNF627 ZNF682 ZNF776 ZNF8 ZNF83 ZNF846 ZNRF1 ZNRF3 ZSCAN22 ZSWIM3 ZZEF1
